Paper: PMC5070063
Gene lists read by software from the paper's tables and supplementary files (Rummagene). Names were converted to human gene symbols, whatever the organism studied; row order is not kept.

Column: tp201679x1.docx-0-GENE
Caption: Click here for additional data file
Genes (8): IFI44, EGR1, IFI44L, DDX17, APOBEC3B, MX1, PRKAR2B, DSC2

Column: tp201679x2.docx-0-Gene_Symbol
Caption: Click here for additional data file
Genes (301): ISOC1, SCML1, PGLYRP1, USP36, NAP1L3, ERICH1, S100B, SIRAL2, CHST13, WARS1, PDE3B, GPR18, SCN3A, SLPI, TMEM164, STRBP, HBB, PRKACB, PI3, ITGA2B, ANGPT1, ANXA1, IGF2BP3, TNNT1, GM2A, MARCKS, PRSS33, NOD2, MORF4L2, ANPEP, VASH1, DHRS9, SYTL2, ABCG1, NAIP, ZNF493, ACRBP, ICE2, ZNF117, THEMIS, CLK4, RRAS2, GNG11, USP9Y, AFAP1, RHOBTB3, OASL, SIAH1, TRA, S100P, B4GALT1, KDM5D, NME8, LXN, TCN1, PPM1F, ZNF124, BANK1, INO80D, GSPT1, ABCC4, AGO4, TOB1, TMEM273, CYSTM1, TRPM6, MXRA7, PITPNC1, TSC22D1, OLFM4, PGM5, IFI6, AFF3, TMEM107, ARRDC4, TRIM6, FKBP5, TACSTD2, CD22, ITGB3, LY9, NSG1, CCR3, CLN6, PLSCR1, NEBL, HLA-DQA1, TARP, PCDH9, IFI44L, KRT23, CPNE1, FCGR2B, ARL17B, PTEN, DEMA1, CAMK4, RSAD2, ENPP4, EHD3, UTY, KLRG1, TC2N, BACH2, KCTD15, ZNF652, P2RY10, MPZL2, DDX3Y, IFI44, KRT72, PIP5K1B, GSTM4, CD7, MPZL1, COL9A3, FCRL3, MICU3, BCL11B, UTS2, MMP8, TRMT13, ARG1, HERC5, PRMT2, CFD, LCK, ASPH, AP5S1, RASGRP1, TAL1, SLC12A2, DYRK2, VSTM1, CD6, ITGB8, MS4A1, YBEY, FCRL1, CA2, S100A12, ORM1, SLFN12, CRYZ, SWAP70, ERAP2, F2RL1, MAP3K7CL, DDX11, CD79A, ZNF678, SDHD, ISG15, CAVIN2, DUSP2, FCER1G, CTTN, CYP26B1, JCHAIN, VNN1, ST6GAL1, ZNF404, SPRY4, APOBEC3B, IFIT1, RAD52, SLC11A1, CXCL5, KREMEN1, NAP1L2, ALPL, ZNF320, PTP4A3, NUCLEOLIN, THBD, TENT2, MLH3, OAS3, P2RY12, DSC2, ABLIM1, CLU, DIP2A, NHS, IGFBP7, KANK1, NOG, RPS4Y1, S1PR5, ARSA, MS4A2, ANXA3, LOC389831, IL5RA, HIRA, SPP1, CMPK2, NDUFAF4, UBE2D1, CLEC4C, GATM, TMEM45B, PAM, NUMA1, CCR7, CLC, CXCR6, SYNM, NPIPB15, BTNL3, KIF21A, IER3, OLIG1, MAK, IGF1R, CLEC4D, PRAG1, ABTB3, ANK3, DDX17, ERAP1, IL18, PPBP, PF4, ALPK1, ADAM17, TMEM176A, EGR3, AKAP19, DOCK4, RNASE2, SGMS2, LRRN3, ALOX15, SIGLEC8, CLEC7A, HIVEP3, ENTPD1, SPX, MILR1, BTNL8, LGALS8, SRXN1, MCEMP1, RGL4, PRKAR2B, SIGLEC1, NKX3-1, EGR1, ENC1, IL18RAP, SPARC, TMEM176B, THBS1, HLA-DQB1, PTPRO, PARP15, TUBB1, RFX7, EIF1AY, RAB27B, PRUNE2, FAN1, PSPH, HES4, SERPING1, SH2D1B, NRGN, SLC26A8, CAT, QKI, HLA-DRB4, PF4V1, EREG, F5, ALDH5A1, STAP1, FCRL5, MCUR1, UBE2J1, ANKRD36B, RAB12, ZNF573, SIGLEC5, PLB1, PID1, SYCP2L, FCRLA, ZFAND2A, USP44, MDM2, MX1, GNLY, ZFY, GPR171, ERO1A, TGFBR3, MMD, SH2D1A, TGM3, MYLK

Column: tp201679x4.docx-0-GENE
Caption: Click here for additional data file
Genes (9): MMP8, IFI44, MX1, IFI44L, APOBEC3B, DSC2, DDX17, PRKAR2B, EGR1

Column: tp201679x3.docx-0-Gene_Symbol
Caption: Click here for additional data file
Genes (250): CFD, APOBEC3A, RHOB, LILRA3, CPVL, RIN2, PNPT1, LY6E, THBD, RDH13, ZNF672, TMEM144, ZNF684, SAMD4A, TFEC, CMPK2, FBXL20, RNF213, MMP8, MS4A4A, TENT5A, CYP1B1, UNC93B1, NAPA, IFIH1, TACC1, ZNF703, C1QA, PLXNB2, LYZ, APOBEC3B, NEXN, PGLYRP1, PSME4, ABHD5, ARHGAP26, SPATS2L, RNF125, HLA-DQB1, TRAF3IP3, LACC1, CD36, S1PR3, GCH1, ARID4B, BLVRA, HEATR5B, DOCK5, ARHGEF10, TRIM6, CAMP, P2RY12, MSR1, LTF, ANKRD22, SMAD1, AFG2B, OTOF, FPR1, ABHD6, FBXO6, ERAP2, PADI2, PML, MDM4, IRF7, CALML4, IFIT2, BTNL8, ZBTB45, ALPL, ARNT, SPRY4, GASK1B, STAT1, LGALS9, ARL17B, CBR1, ZNF652, EPSTI1, TTC7A, ERGIC1, WAC, VASH1, RPS4Y1, ATXN3, EMILIN2, RTP4, NSUN7, LRRC37A3, ZCCHC2, MYOF, WDSUB1, CD86, CALR, JUP, WDR1, CES1, RPS23, DDX50, DDX60, FRMD3, TMEM255A, RICTOR, HK3, BST2, USP53, PLA2G7, APOL6, RGS1, MCCC2, LCN2, HLA-DQA1, TK2, GRN, DSC2, ARG1, PURB, DSP, OAS3, MX1, SPN, FZD1, CCL8, LIPA, GBP1, ANXA3, TRIM5, P2RX7, LGALS2, HERC5, TYMP, N4BP2, ANXA1, FMNL2, KDM5D, CYBB, TECR, ETV7, HBD, ISG15, CEBPA, TNFSF13, CEP15, TEP1, FUS, GIMAP8, IFI44L, EIF1AY, MED18, OAS1, CXCL10, HINT3, SIDT2, MTHFD2, LAMP3, BCAT1, ALDH1A1, PLSCR1, PRICKLE1, EPB41L3, CIMAP1B, TRIM58, MAPKAPK3, CAMK1, POU2F2, GPR22, CBL, CEACAM8, CNTNAP3, SAMD9L, ZNF124, MGAM, CD74, ADGRE3, OAS2, SIGLEC1, SOD2, OLFM4, LILRB1, CRISP3, USP9Y, HBM, SIRAL2, IL1R1, GM2A, MS4A6A, CHMP4B, THBS1, SERPING1, SRGAP2C, PDXK, SLC25A37, IFIT3, MS4A14, CTNNA1, MAFB, PSPH, NBPF10, CALHM6, C4BPA, MGAT4A, IFI27, XAF1, IFIT5, LAP3, PI3, DYNC1H1, DACT1, ITPRIPL2, MOV10, CNTNAP3B, RAPH1, BATF2, KIF16B, SCARB2, SASH1, OASL, FCRLA, DDX3Y, WARS1, CTSD, NAGA, SETDB2, CD163, KMO, MS4A7, IFI35, SLPI, IFI6, TLR7, MYOM2, IFI44, IFIT1, HBB, CCNJL, RSAD2, FKBP5, FCN1, NID1, MYBL1, CDKN1C, IRF5, CCDC125, LACTB, USP18, ZFYVE16, UBE2E2, STAT2, HES4
